Gene lists read by software from the paper's tables and supplementary files (Rummagene). Names were converted to human gene symbols, whatever the organism studied; row order is not kept.

Genes (9): RPS21, RPS20, RPS23, RPS17, RPS16, RPS19, RPS18, RPS13, RPS15
Column: ja5c05274_si_001.pdf-5-Fig

Paper: PMC12291462
